Source: Rummagene, which extracts columns of genes from supplementary tables. Genes are given as human symbols even where the study used another organism, and not in the table's order.

Genes (46): DDR2 NTRK1 NTRK2 TXK INSR SYK TEK FRK TNK2 EPHA4 JAK1 ZAP70 EPHA3 KDR FLT1 EPHB2 BMX EPHB3 BTK DDR1 JAK2 ABL2 SRM FLT3 EPHA7 ERBB2 PTK2 EPHB1 PTK6 TEC FGR EPHA6 EPHA8 ITK ABL1 MST1R FLT4 EPHA5 ROS1 INSRR AXL JAK3 SRC CSF1R EPHB4 TYK2
Column: 41419_2023_6246_MOESM1_ESM.docx-2-Kinase
Caption: GTEx database. The results of veen diagram (Fig. 4E, F) and upset maps (Fig. **S1**)  SupplementaI Information

Paper: PMC10636171
